Source: Rummagene, which extracts columns of genes from supplementary tables. Genes are given as human symbols even where the study used another organism, and not in the table's order.

Genes (13): ACKR3 ADIRF CABP1 CD55 CETP EMILIN2 HSPA1B MSL3 MYC NEUROG2 OAS3 SQSTM1 TNFSF4
Column: 1755-8417-3-2.nxml--DS_100
Caption: line used for this initial expression-profiling step was obtained from a patient carrying KDM5C Trp**1**  21 genes selected for expression studies by QRT-PCRDT = 1OXTRSLAMF6MSL3L1KIAA0469SLC1A4

Genes (10): ACKR3 CD55 CETP EMILIN2 HSPA1B KDM5B MKNK2 MYC SLAMF6 TNFSF4
Column: 1755-8417-3-2.nxml--Unnamed_0
Caption: line used for this initial expression-profiling step was obtained from a patient carrying KDM5C Trp**1**  21 genes selected for expression studies by QRT-PCRDT = 1OXTRSLAMF6MSL3L1KIAA0469SLC1A4

Paper: PMC2830949
